Gene lists read by software from the paper's tables and supplementary files (Rummagene). Names were converted to human gene symbols, whatever the organism studied; row order is not kept.

Genes (10): ATP1A3 SCN1A ATP1A4 ATP1A2 PNKD KCNA1 SLC2A1 SCN8A PRRT2 CACNA1A
Column: fneur-13-855698.nxml--Unnamed_0

Paper: PMC9124883
